Paper: PMC8805258
Source: Rummagene, which extracts columns of genes from supplementary tables. Genes are given as human symbols even where the study used another organism, and not in the table's order.

Column: 12884_2022_Article_4423.nxml--Upregulated
Caption: expressed FRGs were analyzed using the STRING online database, and a PPI network with **2**  Top 10 genes in the network ranked by the degree methodEGFRMAPK8SLC2A1HIF1AFTH1FTLIREB2SLC7A5GDF15PLIN2
Genes (10): ARRDC3, CDO1, EGFR, GDF15, GPT2, HERPUD1, HILPDA, PLIN2, SLC2A1, SLC7A5

Column: 12884_2022_Article_4423.nxml--Unnamed_3
Caption: expressed FRGs were analyzed using the STRING online database, and a PPI network with **2**  Top 10 genes in the network ranked by the degree methodEGFRMAPK8SLC2A1HIF1AFTH1FTLIREB2SLC7A5GDF15PLIN2
Genes (7): CYBB, ENPP2, FTH1, FTL, IREB2, SCP2, VLDLR

Column: 12884_2022_Article_4423.nxml--Name; 12884_2022_4423_MOESM1_ESM.doc-0-Gene_name
Caption: expressed FRGs were analyzed using the STRING online database, and a PPI network with **2**  Top 10 genes in the network ranked by the degree methodEGFRMAPK8SLC2A1HIF1AFTH1FTLIREB2SLC7A5GDF15PLIN2
Genes (10): EGFR, FTH1, FTL, GDF15, HIF1A, IREB2, MAPK8, PLIN2, SLC2A1, SLC7A5
